Paper: PMC6497574
Source: Rummagene, which extracts columns of genes from supplementary tables. Genes are given as human symbols even where the study used another organism, and not in the table's order.

Column: v1.xml-Table_1-Human_Gene_Symbol
Genes (30): AGA, AK7, AKTIP, ALDH3B1, BBS1, C16orf46, CALM1, CDHR3, CFAP263, CIBAR2, DGLUCY, DYNLRB2, ERLIN2, GABARAPL2, ITGB8, LPCAT2, LRRC9, NEK5, PLAAT3, PRDX5, RTN1, SLC16A12, SLC22A8, SLC5A5, SLC9D1, SORBS1, TPPP3, TSNAXIP1, TUSC3, WDR35
